Gene lists read by software from the paper's tables and supplementary files (Rummagene). Names were converted to human gene symbols, whatever the organism studied; row order is not kept.

Genes (488): ATM, MT1G, DLD, RPTOR, EZH2, METTL14, ATF3, LURAP1L, CHMP6, MDM2, MAP3K11, FNDC5, CS, EPAS1, PRR5, BRD2, PARP10, ALOXE3, DHODH, ALDH3A2, EIF2S1, NR1D2, SLC1A5, HRAS, MT3, SELENOI, ALOX12, SOCS1, KLHL24, GABARAPL2, MLLT1, VDR, BCAT2, MS4A15, CIRBP, CDKN1A, CAPG, PLA2G6, PCK2, SLC39A7, CCDC6, PPP1R13L, USP7, BRD4, PEX10, ACO1, FLT3, PRDX1, OXSR1, BNIP3, BACH1, IFNA6, PANX1, ASAH2, HERPUD1, CTSB, FXN, TBK1, CREB3, SMAD7, BMAL1, STEAP3, MTF1, MFN2, MAP1LC3A, FTL, PARP14, PARP3, SLC7A5, SLC40A1, EIF2AK4, HMOX1, STMN1, SIRT3, PEX3, PARP6, NDRG1, IFNA1, LIFR, NOX1, SIRT2, CD82, BAP1, HSPB1, IFNA5, ACSL4, TFAP2C, IFNA14, LAMP2, NR1D1, NOS2, NOX5, USP35, HCAR1, NCF2, TMSB4X, ANGPTL7, FBXW7, IFNA13, CISD3, MTOR, LONP1, GPX2, CBR1, AHCY, HNF4A, ATG16L1, TF, AGPS, JUN, ALOX15, CXCL2, HSD17B11, SLC38A1, PEDS1, NQO1, PRKCA, FADS2, ANO6, CHMP1A, HAMP, BID, GALNT14, SREBF1, MIB2, AKR1C2, SLC7A11, AURKA, HIC1, MAP3K14, PIR, MIOX, XBP1, FABP4, MYB, STING1, ENO3, SIAH2, MYCN, NF2, KDM4A, HBA1, DDR2, PHKG2, MAFG, AR, GPT2, PTPN18, GSTZ1, ARF6, NT5DC2, ZEB1, SCD, PPARG, AQP8, ETV4, ADIPOQ, AKT1S1, RIPK1, MARCHF5, CYGB, ABCC1, TFRC, PARP4, FAR1, TMSB4Y, PPARD, TMBIM4, GLS2, MAPK3, PARP2, SQSTM1, NCOA3, MAP3K5, EGR1, MMP13, OTUB1, QSOX1, FGF21, ZFP36, GOT1, ALB, NFS1, TXNIP, DUOX1, FTH1, FOXO4, ACVR1B, AIFM2, ALOX5, SMG9, TSC22D3, IFNA10, ATG7, PARP8, TP63, RICTOR, COX4I2, ATF2, ATG3, BEX1, AQP5, SMPD1, PIK3CA, KDM5C, USP11, SREBF2, POM121L12, SLC2A3, TAFAZZIN, MAPK9, ALOX15B, IL1B, TXNRD1, LPCAT3, KRAS, MLST8, NEDD4, UBC, EMC2, SNCA, PARP15, MIB1, RPL8, GSTM1, TYRO3, PARP12, DAZAP1, PARK7, DUOX2, HAVCR1, DRD4, LYRM1, PARP16, DECR1, HIF1A, MICU1, SP1, POR, IL33, CAMKK2, HELLS, GJA1, TRIB2, TFAP2A, IFNA21, PGRMC1, OSBPL9, NNMT, DDIT3, BECN1, CBS, PGD, AMN, SLC2A6, IDH2, IFNA17, GABARAPL1, CEBPG, ECH1, FH, G6PD, BRPF1, IFNA7, VLDLR, NGB, TP53, SLC2A1, PIEZO1, MPC1, MAPK1, IFNA8, TXN, TFAM, PRKAA2, DRD5, LPIN1, RRM2, ULK2, PROM2, YTHDC2, P4HB, ZFP69B, MEF2C, KEAP1, CDH1, SLC2A12, YWHAE, CA9, GLRX5, ACOT1, CARS1, CGAS, KDM5A, COPZ1, SLC11A2, BRD7, LIG3, ACSL3, TRIM21, TRIB3, CYP4F8, INTS2, ATG5, PRKAA1, SNX4, ATP6V1G2, ELOVL5, EGFR, KLF2, GPAT4, RELA, NRAS, PSAT1, PARP9, AQP3, SCP2, PARP11, PHF21A, SOX2, PEX6, AKR1C3, IREB2, IFNA2, WWTR1, PTGS2, WIPI2, KIF20A, ADAM23, SUV39H1, HMGB1, CHP1, SRC, NCOA4, TRIM46, CISD1, PRDX6, IFNA16, NOX4, CDO1, DCAF7, AGPAT3, VDAC2, CAV1, NR4A1, MAPK14, ELAVL1, TFR2, PANX2, TRIM26, TERT, CHMP5, NOX3, FANCD2, SRXN1, PTEN, GSK3B, WIPI1, ATG4D, ATP5MC3, IFNG, CISD2, KDM6B, SENP1, RGS4, NFE2L2, FTMT, SLC2A14, ABHD12, MTCH1, PARP1, TUBE1, CFL1, ULK1, ISCU, PAQR3, EGLN2, PDSS2, SNX5, TSC1, MMD, CD44, RB1, FADS1, HSF1, ACADSB, DUSP1, TOR2A, DPP4, LCN2, KMT2D, HSPA5, STK11, RARRES2, PML, ARRDC3, TLR4, PEX2, STAT3, MUC1, NUPR1, ASNS, ALOX12B, BRD3, LRRFIP1, SLC39A14, GCLC, TIMP1, AKR1C1, CLTRN, LCE2C, TTPA, NEDD4L, PDK4, ATF4, PLIN4, SIRT6, SLC3A2, VEGFA, SIRT1, FURIN, CYBB, NR5A2, HILPDA, YY1AP1, IDH1, ACSF2, CPEB1, HDDC3, VCP, GCH1, CHAC1, ABCC5, CREB1, IL6, GABPB1, CDC25A, ADAMTS13, SAT1, BRDT, SLC1A4, RBMS1, PLIN2, SELENOS, MAPK8, SLC25A28, ATG13, IFNA4, GDF15, PPARA, MTDH, CP, CDCA3, GPX4, MAPKAP1, DNAJB6, TGFB1, DDIT4, SLC2A8, IDO1, KDM3B, AEBP2, JDP2, CREB5, KLHDC3, ENPP2, SRSF9, ACSL1, SESN2, MGST1, SETD1B, CYB5R1, PTPN6, PEBP1, FZD7, GRIA3, ZNF419, TGFBR1, TNFAIP3, DPEP1, CDKN2A, LGMN, SLC16A1, PROK2, TIMM9, PEX12, YAP1, MDM4
Column: medi-104-e41525-s001.xlsx-Supplementary_Table_1-Ferroptosis-related_genes

Genes (783): HEY2, DNAAF3, FLT4, LRRC3C, TP63, ASB18, NRK, PAK1, KCNIP1, HAAO, SPP1, FGF12, POMC, IL33R, FAM81A, ABCA10, ESM1, TUBA3E, DCDC2B, TFF3, CXCL3, GJC2, TRPC4, CSPG5, C1orf105, ISLR, PTN, MDGA1, NTM, PTX3, EREG, TLL2, IL15RA, RTL3, AZGP1, CSF2RB, RGPD2, EDN3, EXPH5, CACNA2D3, ITPKA, IRX6, CD68, TMT1B, CPAMD8, CPM, GUCA1C, TUBB4B, ETNK2, C14orf132, C1QB, ITGAL, ABCG2, RASL10A, CA3, GATM, HAGHL, CFH, TNNT1, CD163, ABHD18, MTFP1, IRX2, CHL1, ITGAX, SACK1F, TM6SF2, EGR2, MKRN2OS, ATRNL1, PHLDA1, APOBEC3G, ALCAM, DSCAML1, VSIG4, TMEM37, SEPTIN4, SOX8, PEBP4, IL34, INSYN1, MMP25, RGS9BP, SOCS2, TUBA1C, P2RX6, PAPPA2, PLA2G4F, SERTM1, MYCBPAP, F2RL2, FSCN1, LOC107985915, UBXN10, GPD1, LDHA, SCD, TANC2, H3C14, P2RY8, SVOP, RPSA2, LOC400499, GLI1, MYOZ1, SYT12, PLEKHH1, SH3GL2, SHC3, HBB, APOB, TMEM184A, PTGFR, SLC16A6, CRLF1, EIF4EBP1, CHST15, RUNX1, H2BC4, COL8A2, TMEM178B, LRRC7, CRISPLD1, PLPPR4, FRZB, STC1, OPN4, LEFTY2, MXRA5, NALCN, CRACD, PLIN2, DIRAS1, SSC5D, MAMLD1, PRIMA1, FAM107B, PRSS35, NCOR2, KIF1A, FUT1, THBS4, GRIA3, PPP1R1A, HRCT1, LYVE1, TMEM179, APOLD1, MAFK, ENPP2, CDC50B, PCDH17, CD38, MYL12A, GDF15, LCK, PKHD1L1, HBA1, ZNF300, TENM4, CERS1, SLC16A9, BRCA2, LOC105373989, ALDH1L1, PIF1, ARHGAP28, BRSK1, MID1, ISM1, TNFRSF4, WT1, ADH1B, PSD, LYPD1, SPATA31G1, CFAP251, DHRS9, TWIST2, CD163L1, TOGARAM2, NQO1, PI16, CACNB4, CHST9, CCDC197, BOC, DLGAP1, FMO5, PLIN5, GADL1, MATN2, SDK1, TMEM132C, PCDH15, TMTC1, TMEM191B, TUBA1B, C1QTNF3, ITGA7, APOE, C1QTNF12, TMEM26, TC2N, DHRS7C, AEBP1, PLP2, RASSF10, FREM1, IPCEF1, EPOP, CCDC154, XAF1, TNNI1, CHRDL1, FHAD1, SCG2, HOGA1, FHL2, SDSL, HCN4, LTBP4, ADAMTS5, TOX, EPHB2, TNNT3, ZSCAN4, KLHL4, CPNE5, MDK, TMEM233, RHCG, VCAN, PROS1, SMOC1, SLC60A1, BRINP1, SALL3, ARSJ, B3GNT7, CHAF1B, LOC102724428, KCNA5, GLIS1, ZNF536, LOC105376722, SEMA3D, MLXIPL, PLD5, PLCE1, S1PR3, TMEM200C, KIAA1755, CYTL1, NAP1L3, LAMC3, BTBD19, COL16A1, PNMT, SPOCK1, SLC17A9, GSG1L, ASTN1, FAT3, IFI44L, ZNF880, COL24A1, BMP7, OGDHL, IL18R1, ZNF541, DUSP6, CYP4B1, BAALC, CUBN, FGF7, CLIC6, CYP11A1, FCGBP, AGTR1, SLC7A1, NRIP3, SEZ6L2, ZMYND15, BEAN1, IGFBP2, IER3, GPR27, MAP2, CCN5, FZD2, PRDM1, CXCR4, EXTL1, TGM2, TP73, P3H2, SLC1A7, SYT17, MPIG6B, CHADL, NRXN2, TIMP4, FAM222A, FN1, LRRC55, CD226, GRIP1, TTLL7, ATCAY, ANO1, PTCH2, MYOC, SNAP47, VGLL2, C1QTNF1, PNMA8B, ART1, SCT, SELL, E2F1, XKR4, NPR3, SNCA, SV2C, CTSK, C10orf105, CXCL2, LRRC73, FERMT1, GDF10, CD1C, LGALS4, MOG, CLDN5, CUX2, PAPPA, LUM, PTPRH, GGH, LCN10, OASL, SERPINA3, SLC44A3, WNT9A, NPPC, CXCL14, ETNPPL, KIAA1549L, ENTPD6, STXBP2, RUNX2, SFRP4, SAMD12, CORIN, RFPL4A, SLC26A4, CDH23, MAP3K7CL, LRRTM3, KLHL3, CLIC3, MARVELD2, SHISA2, BEGAIN, SLC19A3, SMYD1, ADAM20, RGS17, RSAD2, LSP1, CHRDL2, STX1B, SHC4, GDF6, ANGPTL8, F5, RAB33A, NAALADL2, NES, ZNF703, GALNT15, MARCO, PTPRR, IER2, NPTX2, C19orf33, SMTNL2, SV2B, VAT1L, CRYM, LAT, SYTL2, RHBDL3, HMGCS2, KCNT2, CREB5, MATN3, ATP2A2, DLL4, MYO7B, PDE1A, NKG7, C4orf54, ARFGEF3, NHS, AQP10, H2BC8, PTDSS1, APCDD1L, AQP4, MELTF, TIGD3, EPHA3, CTSG, NALF1, LOC105374298, SNCAIP, MX2, SLC6A1, NPIPB6, SEZ6L, PRODH, MED12L, TRIL, RHBDL2, CIMIP2A, CACNA1B, KCNIP2, LEF1, LGR6, TMEM163, NSG1, IQCN, GFRA3, TUBA3D, ANGPTL7, ATP1B4, GPR173, IL20RA, GABRP, ACADL, CPXM2, SV2A, COL9A1, CCNQ, NT5E, PRRX2, C1QL3, SLC4A8, CCN3, EGR1, FOXI2, ADAMTSL2, LOC105374355, PLEKHH2, CHAC2, SCN8A, NR5A2, GRB14, NTNG2, SRCIN1, FABP4, DKK2, COL12A1, KCNN3, SGPP2, SOX17, SYN2, LMO1, MLF1, FKBP5, CIMAP1B, TFEC, ELN, BHMT2, COLEC10, TPM3, FCGR3B, XPO4, SLCO4A1, PPP2R2B, SMOC2, KCNK3, OAS3, SLC9C1, DRC11, SLITRK4, FCN3, HOOK1, MZT2A, CDHR5, LPAR4, PIK3R6, LINC02798, CX3CR1, KIT, CYS1, GNB3, SUSD4, CD109, APOL4, LAD1, ART5, LTB, NECTIN1, TENM1, FIBCD1, PRR16, SCUBE2, H3C15, ANKRD24, SULF1, PITX3, VDR, EDNRA, ANTXR1, SOX15, CRABP2, REPS2, B3GNT5, SLC4A3, P2RX1, PRRG4, SERPINE1, SIRPB2, RFPL4AL1, HMBS, ITGA10, EFCC1, LOXHD1, LPCAT3, VIT, DNER, ARSL, HOPX, SFRP5, UNC13D, RBP4, TCF24, EPSTI1, CACNA2D2, MSTN, DIO2, GNLY, C10orf67, HBA2, ZNF365, PTCHD4, ADORA3, CDHR3, IGSF1, TGFA, PINLYP, PDE5A, THY1, MTURN, RASL11B, TNFSF13B, IL31RA, FILIP1L, SERINC2, CRHBP, TDRD9, TFPI2, GPD1L, FER1L6, OXER1, NXPH4, KCNK13, KIF26B, EIF4EBP3, CHST7, BDNF, FMOD, VGLL3, MUC5B, LASP1NB, MYH6, PCSK1N, GSTM3, XG, DPYSL3, TRPV3, DOK6, PRG4, CH25H, CCND2, PRF1, ADAM11, PLA2G2A, TMEM74, ACE, GMNC, GPRC5A, MCF2L2, FCER1A, ESPN, MEGF9, RTN4RL1, MYOT, ACHE, HAPLN1, PLGLB2, TRO, NOS2, MS4A4A, PARVG, GRIN2A, PENK, MYL1, GABRE, ADGRD1, SOX9, APLNR, PLXDC1, CENPA, HOXB4, EEF1AKMT4, LRTM3, ITIH5, CREG2, CFAP77, MYCN, RGS4, PHOSPHO1, TTC9, DPYSL4, SHISA4, OAS2, TSPEAR, TUBB4A, BMAL1, FAM133A, WNK3, GSDMB, CAPN3, ALDH1A2, C1QL1, H2AC15, PLD4, SBK2, CENPV, PDE6A, PCARE, LCN6, INHBA, TNMD, SPRY4, CHRM4, CXCL9, COL10A1, CACNA1E, CAMSAP3, COL19A1, FAM181B, CFAP58, EDA2R, GOLGA7B, TENT5C, GDF1, LMCD1, TNFRSF11B, CMTM5, RIPOR2, PARVB, DMC1, PHACTR3, CHST6, CSDC2, FGFR4, PER2, CRIM1, PTGER3, CCND1, CCDC63, LRMDA, FAM78B, OSR1, HSD17B14, MME, QPCT, SYTL5, ARID5A, AMPH, HMCN2, NUP62CL, FCN1, TMEM132B, ZC3H12B, C1QC, CHD5, CHSY3, SLC2A1, RAP1GAP, BCL6B, XRCC4, MOXD1, C3, MMP16, ANKRD33B, SLC5A1, SNTB1, ADAM28, EGR3, MX1, MGST1, ESR1, EPN3, HLA-DPA1, OVGP1, THBS2, BACH2, NXNL1, HMOX2, NRP2, GPR39, MYO5B, LOX, ANKRD34C, COL9A2, CES4A, C1QTNF7, F2RL3, UCHL1, HTR2B, CFAP57, PRSS36, CPNE4, PARP15, KCNA7, CDH8, HAS2, FAP, COL11A2, F2R, CHRNA3, SERPINA5, CYSLTR1, LOC101927345, MRC1, BLM, COL22A1, TENT5B, QSOX1, SRRM4, COL14A1, FNDC1, ADAMTS8, DCLK3, RNF157, AIF1L, SBK3, C1QA, LOC101929614, MYL7, RUBCNL, RYR3, ANKRD2, TGFB2, PPP1R14B, ADAMTS2, CHPF, NALF2, TFRC, COLEC12, MT1X, CHGB, CFD, AOX1, SLC44A5, VSTM2L, RPLP0, IRX1, SSTR5, SCGN, CHDH, ECT2L, S100A10, DIRAS3, SULT1A2, LRRN3, OPCML
Column: medi-104-e41525-s001.xlsx-Supplementary_Table_2-Symbol

Paper: PMC11875581
